Paper: PMC10198505
Source: Rummagene, which extracts columns of genes from supplementary tables. Genes are given as human symbols even where the study used another organism, and not in the table's order.

Column: pone.0285926.s008.docx-0-Gene_name
Caption: **S5 Table**  Differentially expressed genes in non-classical monocytes among women with subclinical cardiovascular disease (C), stratified by HIV infection (H) and lipid-lowering treatment (LLT) status.(DOCX)  Click here for additional data file
Genes (49): ADCK2, B3GAT1, C13orf46, C5AR2, CCL3, CCL4, CCL4L2, CCL5, CD2, CEACAM1, CEP295NL, CMC1, COL24A1, CPNE2, CSF3R, DAPK2, DGKD, FAM20C, GGT1, GNPTAB, GPR35, GRAP2, HIC1, IFIT3, IGSF9, IL32, ISG15, ITM2A, LCK, MVB12B, MX1, MYO6, NCAPH, NR6A1, NUAK1, OASL, PLCXD1, PLIN2, PRORP, PTMS, RASAL2, RSAD2, SLC16A3, SPATS2L, SULT1A1, TAMALIN, TMEM14C, TOGARAM2, TSPOAP1

Column: pone.0285926.s005.docx-0-Gene_Name
Caption: (**S2 Table**)  Differentially expressed genes in Intermediate monocytes, comparing groups with cardiovascular disease (C+) with or without HIV infection (H) and lipid lowering treatment (LLT), versus H-C- controls.(DOCX)  Click here for additional data file
Genes (63): AGRN, CCL3, CCL3L1, CCL4L2, CFB, CLIC2, CLIC4, CMPK2, CXCL10, DHX58, DZIP3, GADD45A, GRAMD1A, HELZ2, HERC5, HERC6, HSPD1, IFI44, IFIH1, IFIT1, IFIT2, IFIT3, IFIT5, IL15RA, IL18, IL7, ISG15, ISG20, KCNA3, KLHDC7B, LGALS3BP, MNMIP1, MSH6, MX1, MX2, NEXN, NR1H3, NT5C3A, OAS2, OASL, PDE7A, PELI1, PNPT1, PTGS2, PTPRM, RAB3IP, RAPGEF2, RIGI, RIN2, RNF19B, RSAD2, SPATS2L, STARD9, STK26, TCF4, TLR7, TRAF1, USP18, VSIG4, XAF1, XPNPEP3, ZC3HAV1, ZFX

Column: pone.0285926.s007.docx-0-Gene_Name
Caption: Fig 2A and 2B, **S4 Table**  Log fold change of differentially expressed genes in non-classical monocytes associated with HIV alone, CVD alone and comorbid HIV/CVD.(DOCX)  Click here for additional data file
Genes (104): ABCD2, ABTB3, ADAMTS1, ADGRG3, AKAP5, ANKRD9, AQP9, ARHGAP11A, BATF, BRAT1, C12orf75, C4orf50, C5AR2, CADM1, CCDC141, CCL5, CD160, CD2, CD84, CEP295NL, CMC1, CRTAM, CSF3R, DAPK2, DGKH, ENPP5, EOMES, F2R, FAM20C, FCRL6, FRMPD3, GAS2L3, GCSAM, GPR171, GPR174, GPR35, GRAP2, GSDME, GSTM2, GZMH, HBEGF, HOPX, HOXC4, HTR2B, IFNG, IFNLR1, IL12A, IL32, INPP4B, IRS2, ITGAD, ITM2A, JAKMIP1, JHY, KCNA3, KCNN3, KIAA0040, KIAA1671, KIF19, KIF21A, KLRC4, KLRC4-KLRK1, LAG3, LANCL3, LCK, LMNA, MCOLN2, MSH5, MVB12B, MYO6, NOCT, NUAK1, NUGGC, PCNX2, PLCXD1, PLEKHG1, PPP2R2B, PRR33, PTMS, RAB11FIP5, RAB30, RASD1, RETREG1, SATB2, SLAMF6, SPATS2L, STYK1, SVIP, TAMALIN, THEMIS, TIGIT, TMEM14C, TNFRSF9, TPRG1, TRNP1, TSPAN2, TTC24, TTN, USP18, VCAM1, ZBTB16, ZBTB32, ZNF469, ZNF829

Column: pone.0285926.s009.docx-0-Salmon_Module
Caption: **S6 Table**  Gene names of 22 salmon module genes and 70 Magenta module genes in non-classical monocytes.(DOCX)  Click here for additional data file
Genes (31): ARHGAP21, BLTP3A, C5AR2, CCDC141, CLINT1, DNMBP, FAM91A1, GAB2, GAS2L3, HOXC4, ITPRID2, ITSN2, KIF1B, MNT, MSC, MTMR14, MYO6, PDE8A, PLEKHB2, PLEKHM1, PPFIBP2, QKI, RAB11FIP5, SEC14L1, SLC16A3, SLC43A2, SNX9, ST3GAL5, TBC1D12, TIAM2, TTN

Column: pone.0285926.s009.docx-0-Magenta_Module
Caption: **S6 Table**  Gene names of 22 salmon module genes and 70 Magenta module genes in non-classical monocytes.(DOCX)  Click here for additional data file
Genes (30): ABCD2, ADAM9, CAMSAP1, CD84, CHST7, CLASRP, CSGALNACT2, CXCL16, MACROH2A1, MED13L, MTMR10, NR1D1, PABPC4, PACSIN2, PCNX2, PITPNA, PLEKHM1, PPP1CB, PRKAG2, PTMS, RCOR1, RELT, RHOQ, SEC14L1, SLC6A6, SP4, STRN4, TENT5A, ZBTB38, ZEB2

Column: pone.0285926.s009.docx-0-LAG3
Caption: **S6 Table**  Gene names of 22 salmon module genes and 70 Magenta module genes in non-classical monocytes.(DOCX)  Click here for additional data file
Genes (30): ADPGK, AGFG1, CD2, CEP295NL, CRTAM, ELK1, FAM20C, FARP2, H3-3A, IL10RA, IQSEC1, KCNA3, KLRC3, LPCAT3, MCOLN2, MTMR3, PDLIM7, PDPK1, PLEKHG1, PRKCE, RBPJ, RREB1, SFMBT2, SIPA1L1, SLC49A4, SMPDL3A, STYK1, SYT11, TLE4, TOM1
